Source: Rummagene, which extracts columns of genes from supplementary tables. Genes are given as human symbols even where the study used another organism, and not in the table's order.

Genes (841): AARS1, ABCC6, ABI3, ABRACL, ABTB2, ACAA2, ACO1, ACTG1, ADAM23, ADAMTS1, ADAMTS10, ADCY4, ADGRB2, ADGRG5, ADNP2, ADRA2B, AGAP3, AGAP6, AIF1, AJAP1, ALDH1A1, ALDH3B1, AMER1, ANKRD6, ANXA2R, AOAH, APBA2, APC2, APOBEC3C, APOBR, APOE, APOL1, AREG, ARHGAP12, ARHGEF16, ARHGEF2, ARID5A, ARRDC5, ASCL2, ASPH, ATF3, ATG16L1, ATG2B, ATOH8, ATP1B2, ATP2A1, ATP6V1D, ATP8A1, ATP8B4, ATRN, AVPI1, AZU1, B3GLCT, BACH1, BANF1, BASP1, BATF, BCAS1, BCL2A1, BCL2L2, BCL6, BKGD, BLNK, BMI1, BNIP2, BOLA1, BRD1, BST2, C14orf119, C14orf93, C19orf84, C1GALT1C1, C1orf56, C3AR1, CA10, CACNA1F, CACNA2D2, CACNB1, CALHM2, CALY, CAMK2N1, CARD10, CARD16, CARD6, CBX4, CCDC142, CCDC146, CCDC150, CCDC163, CCDC167, CCDC17, CCDC18, CCL20, CCL28, CCL3L3, CCL4, CCL4L2, CCR1, CCR2, CCR5, CCR6, CCR8, CD14, CD160, CD1E, CD200R1, CD22, CD248, CD300E, CD300LF, CD5, CD52, CD69, CD70, CD86, CD93, CDA, CDC20, CDC42BPB, CDC42SE2, CDH13, CDH3, CDK17, CDK2AP2, CDK4, CDKN2A, CDKN2AIP, CEACAM21, CELSR1, CEMIP2, CENPV, CEP120, CEP128, CEP15, CFAP418, CFAP70, CFD, CH25H, CHI3L2, CHPF, CHRNB1, CIAO3, CILP, CISD1, CISD3, CISH, CITED4, CKAP4, CLEC12A, CLEC4E, CLIC2, CLP1, CMYA5, CNN3, CNPY4, COA3, COL6A1, COL9A2, COMMD4, CORO1B, CPNE7, CREB5, CRIP2, CRISPLD2, CRY2, CSF1, CST3, CTBP2, CTBS, CTH, CTNNB1, CTSC, CTU1, CUL4B, CUZD1, CX3CR1, CXCL2, CXCL3, CXCL8, CXCR6, CXorf65, CYP1B1, CYP27A1, CYP3A4, DAPK2, DBF4, DBN1, DBNDD1, DCAF12, DCPH1, DDAH2, DDHD2, DDX20, DDX3Y, DEGS2, DENND6A, DERL3, DGCR6, DHCR7, DHRS4, DHRS4L2, DKK3, DLL1, DMXL1, DNAJB1, DNAJC5, DNAL4, DNASE1, DPY19L2, DUSP10, DYNLL1, DYRK3, DYRK4, E2F6, EDAR, EDC4, EFHD1, EFNA1, EGR1, EGR2, EGR4, EIF1AY, EML5, ENG, ENPP1, EPB41L2, EPS8L2, ERCC6, ERMARD, ERMN, ERRFI1, ESRRA, ETNK2, ETV1, EXD2, F2R, F2RL2, F3, FAHD1, FAM111B, FAM153A, FAM169A, FAM20B, FAM53A, FANCA, FASLG, FBP1, FBXO27, FBXO33, FCAR, FCER1G, FCGR3A, FCN1, FCRL1, FEM1B, FFAR2, FGFR3, FGR, FHIP1A, FHL3, FKBP7, FLT4, FN1, FNBP1L, FNDC3B, FNDC4, FOSB, FOSL1, FOSL2, FOXJ2, FPR1, FRK, FSCN1, FUT7, FZD3, FZD6, GABARAPL1, GAL3ST4, GALM, GALNT12, GBP1, GBP6, GDF7, GEN1, GFPT2, GGPS1, GIMAP1, GIMAP4, GIMAP6, GIMAP7, GIMAP8, GINS2, GLB1L, GNGT2, GPANK1, GPR15, GPR171, GPR83, GRHL1, GRN, GSPT2, GSTM1, GTF2H5, GZF1, GZMA, GZMB, GZMH, H1-10, H2BC12, H3C6, HBA2, HBB, HCK, HECTD2, HEG1, HES4, HFE, HGH1, HHAT, HID1, HIF1A, HK3, HLA-DPB1, HLA-DRA, HLA-DRB1, HLA-DRB5, HMGXB3, HMOX2, HNRNPH1, HNRNPUL2, HORMAD2, HSBP1L1, HSD11B1, HSPA1A, HSPA6, HTRA1, ICAM1, IER2, IER3, IFFO2, IFI27L2, IFI44L, IFIT1, IFIT5, IFITM3, IFNG, IGFBP3, IGFL2, IGSF6, IKZF3, IKZF4, IL12A, IL18, IL1B, IL1RN, IL23R, IL33R, IL3RA, IL4I1, IMPACT, ING2, INPP1, INVS, IPO5, IQSEC2, IRF3, IRF8, IRS2, ISOC2, ITGAD, ITM2C, JAG1, JAKMIP1, JPT1, KANK1, KANSL2, KCNIP2, KCNJ1, KCNQ3, KCTD11, KCTD12, KCTD21, KDM5B, KDM5C, KDM5D, KDM6A, KIF2C, KIR2DL3, KIR2DS4, KLF10, KLF11, KLF3, KLF6, KLHL7, KLRC1, KLRG1, KPTN, L3HYPDH, L3MBTL4, LAIR1, LAX1, LBH, LDHC, LDLR, LETM2, LGALS3BP, LIG4, LIMA1, LNX2, LOC102724594, LPAR5, LRG1, LRIF1, LRRC25, LRRC56, LRRC75B, LRRC8C, LRRK2, LRRN3, LSR, LTBR, LY86, LYZ, MAFB, MAMLD1, MAN2C1, MAP7D2, MARCKS, MBIP, MCAT, MCL1, MCM2, MCM6, MED12L, MEF2A, MEGF6, MEST, METRNL, MFGE8, MGST1, MICAL2, MID2, MIEF2, MIPOL1, MKKS, MMD, MMP19, MN1, MNDA, MOB3A, MOB3C, MOB4, MRM1, MRPL51, MRPS31, MSC, MSRB1, MT-CO2, MT-ND1, MT-ND6, MTLN, MTM1, MUC1, MUC3A, MXI1, MYADM, MYCL, MYEOV, MYL9, MYO15A, MYOM2, NAA38, NACAD, NAP1L3, NAPB, NAPRT, NCAM1, NCF1, NCOA3, NCOR2, NDUFB3, NDUFB5, NEK3, NELL2, NFAM1, NFIL3, NKG7, NLGN3, NMNAT1, NOCT, NOP10, NPDC1, NPTXR, NR1D2, NR3C2, NRG1, NRP2, NT5E, NTN4, NUDT6, NUGGC, NUP42, ODAD1, OLR1, OPA3, OR10G2, OR4D11, ORC1, OSGIN2, OTUD1, P2RX1, P3H3, PACC1, PACSIN1, PADI2, PCDHGA4, PCED1B, PCSK1N, PDCD1LG2, PDE3B, PDE4B, PDE4D, PDE8A, PDP1, PDZD11, PDZD7, PDZD8, PEG10, PELI1, PER1, PEX1, PFKFB1, PFKFB3, PFKFB4, PFN2, PGBD1, PGF, PGLYRP1, PHF23, PHLDA1, PHLDB1, PHTF1, PHTF2, PIGA, PIK3IP1, PIK3R1, PILRA, PIM2, PKDCC, PKIB, PLAAT4, PLAU, PLBD1, PLCD3, PLCL1, PLCL2, PLEKHO2, PLXND1, PMVK, PNP, PNPLA8, POLE2, POLI, POLR1G, POLR2A, POLR2M, POLR3F, PPARD, PPEF2, PPIL1, PPP1R15A, PPP1R2C, PPP2R2A, PRDM4, PRELID2, PROK2, PSMA6, PSMB10, PSTK, PTGDR, PTGS2, PTP4A1, PTPRM, PTX3, PUS3, PXDC1, PYCARD, RAB13, RAB32, RAPGEF3, RAPH1, RAVER2, RBBP8, RBM11, RBM38, RBMS2, RBP7, RCAN1, RCBTB2, RCCD1, RCE1, RECK, RELL1, RGCC, RGS7BP, RIC1, RILPL1, RIMOC1, RIOK2, RITA1, RNASE2, RNASEL, RNF144B, ROPN1L, RPA4, RPP25L, RPS4Y1, RREB1, RSBN1L, RUFY4, S100A11, S100A12, S100A8, S100A9, SAMSN1, SAP130, SARDH, SC5D, SCGB3A1, SCML2, SCN1B, SCNN1D, SDF2, SEC24B, SELENOM, SELL, SEMA4A, SEMA6B, SEMA6C, SEMA7A, SERPINA1, SERPINB2, SERPINB8, SERTAD1, SGCD, SH2D3C, SH3TC1, SHC2, SHTN1, SIAE, SIGLEC5, SIPA1L2, SIRPB2, SIT1, SLC12A2, SLC16A10, SLC22A14, SLC23A2, SLC24A4, SLC25A17, SLC25A19, SLC25A20, SLC25A27, SLC25A29, SLC25A36, SLC25A44, SLC30A1, SLC35F2, SLC39A10, SLC41A2, SLC44A1, SLC6A3, SLC7A5, SLC7A7, SLC8A1, SLC9A7, SLF2, SMAGP, SMCO4, SMIM43, SMPD4, SNIP1, SNN, SNRK, SNX19, SNX7, SP1, SPC25, SPIB, SPINT2, SPIRE2, SPRED2, SPRY3, SRFBP1, SRRM2, SRSF12, SSBP2, SSTR3, ST3GAL6, ST6GALNAC1, ST6GALNAC2, ST6GALNAC3, STARD8, STBD1, STEEP1, STK36, SULT1B1, SUPV3L1, SYNJ2BP, SYPL1, SYTL5, TAFA2, TALDO1, TAMALIN, TANC2, TBC1D12, TBC1D16, TCEANC2, TDRD9, TESC, TET1, THEMIS2, THRA, TIGD3, TIMM13, TIPE2, TJP1, TLDC2, TLE1, TLR8, TM6SF1, TMC2, TMCC2, TMEM101, TMEM107, TMEM156, TMEM170B, TMEM171, TMEM186, TMEM229B, TMEM25, TMEM254, TMEM255A, TMEM60, TMEM65, TMEM69, TMEM79, TMPRSS5, TMSB4Y, TMT1A, TMTC4, TNFAIP2, TNFRSF8, TNFSF10, TNFSF14, TNNT3, TNS1, TOB1, TOB2, TP53BP2, TPM1, TPPP3, TPX2, TRAPPC6B, TRIM37, TRO, TROAP, TRPC1, TSPAN31, TTC16, TTC7B, TTC8, TUBA1A, TUBA3C, TUBB2A, TWF1, TYROBP, UBALD2, UBE4A, UBL7, UBTD2, UBXN6, UHRF2, URB2, USP28, USP30, USP9Y, UTY, UVSSA, VAT1, VCAM1, VCAN, VIM, VIPR1, VIRMA, VIT, VLDLR, VSIG4, VWA8, WHRN, WNT1, WNT7A, WWTR1, XIAP, YIPF6, YPEL4, YRDC, YTHDF3, ZBED4, ZBTB1, ZDBF2, ZFP3, ZFP36L2, ZFY, ZFYVE9, ZHX1, ZKSCAN8, ZMYND15, ZNF136, ZNF157, ZNF16, ZNF189, ZNF25, ZNF285, ZNF322, ZNF385A, ZNF45, ZNF571, ZNF620, ZNF629, ZNF639, ZNF671, ZNF681, ZNF774, ZNF780A, ZNF853, ZNF93, ZNRF1, ZSCAN25, ZSWIM1, ZXDB
Column: 12935_2022_2703_MOESM2_ESM.xlsx-aGVHD_-_vs_HC-GeneName
Caption: without aGVHD, and 698 genes between aGVHD patients and healthy controls at minimum log (**2**)  Additional file 2: List of differentially expressed gene in RNA-seq

Genes (572): ABCA5, ABCC3, ABRAXAS2, ACCS, ACKR1, ACTG1, ACTR3, ADAMTS1, ADAMTSL3, ADGRD1, ADGRG5, AHCTF1, AHCYL1, AHSA1, AHSP, ALAS2, ALDH1A1, ALDOC, AMOT, ANXA4, ANXA6, APC2, APOBEC3A, APOBEC3G, ARC, AREG, ARFRP1, ARG1, ARHGAP12, ARHGAP30, ARHGEF7, ARSL, ASXL1, ATAD2, ATG2A, ATOH8, ATP1A2, AUNIP, AURKC, AVL9, B3GALT6, B3GALT9, BAIAP3, BAK1, BCAS4, BCL2A1, BCL2L11, BCL2L14, BCL2L15, BLNK, BLVRB, BNIP3L, BPGM, BRD1, BRDT, BTAF1, C11orf21, C14orf119, C1QTNF6, C22orf15, CA1, CA3, CALHM2, CAPN10, CAVIN2, CBLB, CCDC116, CCDC9, CCL20, CCL4, CCL4L2, CCR5, CD177, CD19, CD200, CD300A, CD300C, CD300E, CD300LB, CD55, CD86, CD93, CDADC1, CDC42BPB, CDC6, CDCP1, CDH24, CDK17, CDK2AP2, CDKN1A, CEACAM21, CEBPZ, CEMIP2, CGNL1, CHD1, CHPT1, CIRSR, CLDN12, CLDN19, CLDN24, CLDN5, CLEC16A, CLIC4, CLMN, CLU, CNDP1, CNIH4, CNOT6L, COG3, COG4, COL6A2, COL9A2, CPNE2, CPPED1, CRISPLD2, CRTAM, CRYBG1, CRYBG2, CSK, CSNK1D, CST3, CTLA4, CWF19L1, CX3CR1, CXCL10, CXXC5, CYGB, CYP1B1, CYP27A1, DBF4, DCTN6, DDAH2, DDIAS, DEFA3, DENND6A, DERL3, DGKQ, DHCR7, DIS3, DKK2, DMXL1, DNAAF1, DNAH2, DNMT3L, DPY30, DSCAML1, DST, DYNLL1, ECD, EDC3, EGR1, EGR4, EHF, EIF2AK2, ELL2, ELOVL7, EMILIN2, ENTPD4, EPAS1, EPB42, EPHX4, EPSTI1, ERMARD, ERMN, ESAM, ETV1, EXOC3L1, F3, FAM111B, FANCI, FBXO32, FCER1A, FCER2, FCGR1A, FECH, FGF9, FGR, FHIP2A, FIRRM, FKBP5, FLCN, FLI1, FOSL1, FRMD3, FRMD8, FURIN, GALR2, GDPGP1, GFPT2, GGTA1, GIMAP1, GIMAP6, GINS1, GINS2, GLI1, GLIS1, GPBAR1, GPR68, GPR83, GSDMD, GSPT1, GSR, GYPA, GYPB, GZMH, H1-10, H1-2, HBA1, HBA2, HBB, HBD, HBM, HBQ1, HDGFL3, HDHD2, HERC5, HERPUD1, HGH1, HIF1A, HIP1R, HLA-E, HLA-F, HMGB2, HNRNPH1, HP, HSD17B6, HSH2D, HSPA13, ID3, IER2, IFI27, IFI30, IFI44L, IFI6, IFNG, IFNGR1, IGFL2, IGSF8, IKZF2, ITGA2B, ITGB3, ITGB4, JCHAIN, JDP2, JPT2, KANK2, KCNA3, KCNMA1, KCNV2, KCTD12, KCTD9, KDM6B, KDSR, KEL, KIAA1549, KIAA2013, KIF1A, KIF20A, KIF5A, KLF1, KLF8, KLHDC3, KLRC1, KLRG1, KRT39, KRT8, KYNU, L1TD1, LACC1, LASP1, LBH, LEAP2, LEKR1, LEMD2, LGALS2, LILRA1, LRRC25, LRRC63, LRRC75B, LRRC8C, LTF, LY86, LYG1, LYRM7, LYZ, M6PR, MAD2L1BP, MAP10, MAP2, MAP2K6, MATK, MATN1, ME1, MEF2C, MEFV, MEIOC, METRNL, MGAM2, MICAL3, MIMS2, MKI67, MKKS, MOB3A, MOB3C, MRM1, MROH2B, MRPL9, MS4A1, MS4A6A, MS4A7, MST1, MX1, MYADM, MYCBP, MYCL, MYL9, MYO10, MYOF, NAB2, NBAS, NCKAP1, NDUFB3, NDUFB5, NEK3, NFIL3, NHERF1, NIBAN1, NKIRAS2, NKX3-1, NNT, NPEPPS, NPHP1, NR2E3, NR2F6, NUP160, OGN, OLR1, OPA1, OPRL1, OR10G2, OR2W3, ORC1, OSBPL10, OSM, PABPC4, PADI2, PBX4, PCDH1, PCDHGA4, PDE3B, PDE4D, PDGFB, PDZD8, PELI1, PER1, PF4V1, PGF, PHACTR1, PHOSPHO1, PIEZO2, PIK3IP1, PIK3R1, PIM1, PINLYP, PLEK, PLEKHG3, PLEKHO2, PLLP, PLXDC1, PMVK, PNMA8A, PPBP, PPFIBP1, PPL, PPM1F, PRDM1, PREB, PRELP, PRKAR1A, PRKAR2B, PROB1, PRSS12, PTGFRN, PTGIR, PTGS1, PYROXD1, RAB10, RAB19, RAB20, RAB37, RAB40C, RANBP2, RAP1GAP, RASL10B, RASL11A, RASSF7, RBM14, RBM33, RBM38, RBM39, RCN3, RFX6, RGS3, RHAG, RHOBTB1, RIC1, RNF167, RNF17, RNF19A, ROM1, ROR1, RPA2, RPH3A, RREB1, RSRC2, RUBCNL, RUFY4, RUNDC3A, S100Z, SAMSN1, SCARB1, SCART1, SCIMP, SCN1B, SCRN1, SDC1, SDHC, SELENBP1, SEMA7A, SERINC3, SERTAD1, SH2D3C, SIAE, SIT1, SLAMF1, SLC16A14, SLC22A11, SLC22A14, SLC24A4, SLC25A11, SLC25A36, SLC25A37, SLC25A39, SLC35B2, SLC44A5, SLC4A1, SLC52A2, SLC6A8, SLC71A2, SLC7A5, SLC7A7, SLC7A8, SMAP2, SMCHD1, SMIM1, SMPDL3A, SNCA, SNX19, SNX7, SNX9, SOAT2, SOCS3, SPHK1, SPIB, SPIDR, SPR, SPRYD3, SPTA1, SPTB, SPTSSB, SRGAP3, SRRM5, ST6GALNAC1, STAB1, STAC, STAM, STAP2, STEAP4, STT3A, STYK1, SULT1B1, SULT1C2, SUMF1, SUPV3L1, SYAP1, SYNGR3, SYTL3, SYTL5, TCF4, TCL1A, TDO2, TDRKH, TENT4B, TFPI, TFRC, TGM2, THEM6, THOC1, TLE1, TLR8, TMBIM1, TMCC2, TMEM101, TMEM171, TMEM191B, TMEM229B, TMEM250, TMEM63A, TMPRSS5, TNF, TNFAIP6, TNKS, TNNI2, TNNT2, TOB1, TOB2, TOGARAM1, TOR1A, TRIB1, TRIM10, TRIM14, TRIM58, TRIM69, TRPA1, TSC1, TSHR, TSPAN31, TSPYL2, TST, TTC31, TTC9, TUBA1A, TUBB1, TXLNA, TXNIP, UBE4A, UHRF2, UNC45A, UNC5D, USP14, USP36, USP44, USPL1, UTP15, VIT, VPREB3, VPS37C, VSIG2, VWCE, WASF1, WDHD1, WDR97, WNT7A, XPNPEP2, YBX3, ZBED4, ZBP1, ZBTB49, ZCCHC8, ZFP69B, ZNF2, ZNF239, ZNF317, ZNF451, ZNF470, ZNF501, ZNF559, ZNF572, ZNF683, ZNF703, ZNRF1, ZP1
Column: 12935_2022_2703_MOESM2_ESM.xlsx-aGVHD_vs_aGVHD_--ID
Caption: without aGVHD, and 698 genes between aGVHD patients and healthy controls at minimum log (**2**)  Additional file 2: List of differentially expressed gene in RNA-seq

Genes (568): ABCA5, ABCC3, ABRAXAS2, ACCS, ACKR1, ACTG1, ACTR3, ADAMTS1, ADAMTSL3, ADGRD1, ADGRG5, AHCTF1, AHCYL1, AHSA1, AHSP, ALAS2, ALDH1A1, ALDOC, AMOT, ANXA4, ANXA6, APC2, APOBEC3A, APOBEC3G, ARC, AREG, ARFRP1, ARG1, ARHGAP12, ARHGAP30, ARHGEF7, ARSL, ASXL1, ATAD2, ATG2A, ATOH8, ATP1A2, AUNIP, AURKC, AVL9, B3GALT6, BAIAP3, BAK1, BCAS4, BCL2A1, BCL2L11, BCL2L14, BCL2L15, BLNK, BLVRB, BNIP3L, BPGM, BRD1, BRDT, BTAF1, C11orf21, C14orf119, C1QTNF6, C22orf15, CA1, CA3, CALHM2, CAPN10, CAVIN2, CBLB, CCDC116, CCDC9, CCL20, CCL4, CCL4L2, CCR5, CD177, CD19, CD200, CD300A, CD300C, CD300E, CD300LB, CD55, CD86, CD93, CDADC1, CDC42BPB, CDC6, CDCP1, CDH24, CDK17, CDK2AP2, CDKN1A, CEACAM21, CEBPZ, CEMIP2, CGNL1, CHD1, CHPT1, CIRSR, CLDN12, CLDN19, CLDN24, CLDN5, CLEC16A, CLIC4, CLMN, CLU, CNDP1, CNIH4, CNOT6L, COG3, COG4, COL6A2, COL9A2, CPNE2, CPPED1, CRISPLD2, CRTAM, CRYBG2, CSK, CSNK1D, CST3, CTLA4, CWF19L1, CX3CR1, CXCL10, CXXC5, CYGB, CYP1B1, CYP27A1, DBF4, DCTN6, DDAH2, DDIAS, DEFA3, DENND6A, DERL3, DGKQ, DHCR7, DIS3, DKK2, DMXL1, DNAAF1, DNAH2, DNMT3L, DPY30, DSCAML1, DST, DYNLL1, ECD, EDC3, EGR1, EGR4, EHF, EIF2AK2, ELL2, ELOVL7, EMILIN2, ENTPD4, EPAS1, EPB42, EPHX4, EPSTI1, ERMARD, ERMN, ESAM, ETV1, EXOC3L1, F3, FAM111B, FANCI, FBXO32, FCER1A, FCER2, FCGR1A, FECH, FGF9, FGR, FHIP2A, FIRRM, FKBP5, FLCN, FLI1, FOSL1, FRMD3, FRMD8, FURIN, GALR2, GDPGP1, GFPT2, GGTA1, GIMAP1, GIMAP6, GINS1, GINS2, GLI1, GLIS1, GPBAR1, GPR68, GPR83, GSDMD, GSPT1, GSR, GYPA, GYPB, GZMH, H1-10, H1-2, HBA1, HBA2, HBB, HBD, HBM, HBQ1, HDHD2, HERC5, HERPUD1, HGH1, HIF1A, HIP1R, HLA-E, HLA-F, HMGB2, HNRNPH1, HP, HSD17B6, HSH2D, HSPA13, ID3, IER2, IFI27, IFI30, IFI44L, IFI6, IFNG, IFNGR1, IGFL2, IGSF8, IKZF2, ITGA2B, ITGB3, ITGB4, JCHAIN, JDP2, KANK2, KCNA3, KCNMA1, KCNV2, KCTD12, KCTD9, KDM6B, KDSR, KEL, KIAA1549, KIAA2013, KIF1A, KIF20A, KIF5A, KLF1, KLF8, KLHDC3, KLRC1, KLRG1, KRT39, KRT8, KYNU, L1TD1, LACC1, LASP1, LBH, LEAP2, LEKR1, LEMD2, LGALS2, LILRA1, LRRC25, LRRC63, LRRC75B, LRRC8C, LTF, LY86, LYG1, LYRM7, LYZ, M6PR, MAD2L1BP, MAP10, MAP2, MAP2K6, MATK, MATN1, ME1, MEF2C, MEFV, MEIOC, METRNL, MGAM2, MICAL3, MIMS2, MKI67, MKKS, MOB3A, MOB3C, MRM1, MROH2B, MRPL9, MS4A1, MS4A6A, MS4A7, MST1, MX1, MYADM, MYCBP, MYCL, MYL9, MYO10, MYOF, NAB2, NBAS, NCKAP1, NDUFB3, NDUFB5, NEK3, NFIL3, NHERF1, NIBAN1, NKIRAS2, NKX3-1, NNT, NPEPPS, NPHP1, NR2E3, NR2F6, NUP160, OGN, OLR1, OPA1, OPRL1, OR10G2, OR2W3, ORC1, OSBPL10, OSM, PABPC4, PADI2, PBX4, PCDH1, PCDHGA4, PDE3B, PDE4D, PDGFB, PDZD8, PELI1, PER1, PF4V1, PGF, PHACTR1, PHOSPHO1, PIEZO2, PIK3IP1, PIK3R1, PIM1, PINLYP, PLEK, PLEKHG3, PLEKHO2, PLLP, PLXDC1, PMVK, PNMA8A, PPBP, PPFIBP1, PPL, PPM1F, PRDM1, PREB, PRELP, PRKAR1A, PRKAR2B, PROB1, PRSS12, PTGFRN, PTGIR, PTGS1, PYROXD1, RAB10, RAB19, RAB20, RAB37, RAB40C, RANBP2, RAP1GAP, RASL10B, RASL11A, RASSF7, RBM14, RBM33, RBM38, RBM39, RCN3, RFX6, RGS3, RHAG, RHOBTB1, RIC1, RNF167, RNF17, RNF19A, ROM1, ROR1, RPA2, RPH3A, RREB1, RSRC2, RUBCNL, RUFY4, RUNDC3A, S100Z, SAMSN1, SCARB1, SCART1, SCIMP, SCN1B, SCRN1, SDC1, SDHC, SELENBP1, SEMA7A, SERINC3, SERTAD1, SH2D3C, SIAE, SIT1, SLAMF1, SLC16A14, SLC22A11, SLC22A14, SLC24A4, SLC25A11, SLC25A36, SLC25A37, SLC25A39, SLC35B2, SLC44A5, SLC4A1, SLC52A2, SLC6A8, SLC71A2, SLC7A5, SLC7A7, SLC7A8, SMAP2, SMCHD1, SMIM1, SMPDL3A, SNCA, SNX19, SNX7, SNX9, SOAT2, SOCS3, SPHK1, SPIB, SPIDR, SPR, SPRYD3, SPTA1, SPTB, SPTSSB, SRGAP3, SRRM5, ST6GALNAC1, STAB1, STAC, STAM, STAP2, STEAP4, STT3A, STYK1, SULT1B1, SULT1C2, SUMF1, SUPV3L1, SYAP1, SYNGR3, SYTL3, SYTL5, TCF4, TCL1A, TDO2, TDRKH, TENT4B, TFPI, TFRC, TGM2, THEM6, THOC1, TLE1, TLR8, TMBIM1, TMCC2, TMEM101, TMEM171, TMEM191B, TMEM229B, TMEM250, TMEM63A, TMPRSS5, TNF, TNFAIP6, TNKS, TNNI2, TNNT2, TOB1, TOB2, TOGARAM1, TOR1A, TRIB1, TRIM10, TRIM14, TRIM58, TRIM69, TRPA1, TSC1, TSHR, TSPAN31, TSPYL2, TST, TTC31, TTC9, TUBA1A, TUBB1, TXLNA, TXNIP, UBE4A, UHRF2, UNC45A, UNC5D, USP14, USP36, USP44, USPL1, UTP15, VIT, VPREB3, VPS37C, VSIG2, VWCE, WASF1, WDHD1, WDR97, WNT7A, XPNPEP2, YBX3, ZBED4, ZBP1, ZBTB49, ZCCHC8, ZFP69B, ZNF2, ZNF239, ZNF317, ZNF451, ZNF470, ZNF501, ZNF559, ZNF572, ZNF683, ZNF703, ZNRF1, ZP1
Column: 12935_2022_2703_MOESM2_ESM.xlsx-aGVHD_vs_aGVHD_--GeneName
Caption: without aGVHD, and 698 genes between aGVHD patients and healthy controls at minimum log (**2**)  Additional file 2: List of differentially expressed gene in RNA-seq

Paper: PMC9526319 (part 2 of 2)
